Gene lists read by software from the paper's tables and supplementary files (Rummagene). Names were converted to human gene symbols, whatever the organism studied; row order is not kept.

Genes (10): ABL1, ACTL6A, CCND2, CCT2, ENAH, FOXM1, ITGB1, NEK2, SYNCRIP, UMPS
Column: 41598_2026_37588_MOESM2_ESM.xlsx-MB_10-gene_sign-Spearman_r; 41598_2026_37588_MOESM2_ESM.xlsx-GBM_10-gene_sign-Spearman_r

Genes (26): ABL1, ACTL6A, ADAM22, AEBP1, CCND2, CCT2, CD24, CDK6, CTNNB1, CYB5D2, DHRS2, DNAH2, ENAH, FOXM1, IL27RA, ITGB1, MKI67, MYC, NEK2, NRXN2, RAC3, SHANK1, SMO, SYNCRIP, UMPS, ZFP3
Column: 41598_2026_37588_MOESM2_ESM.xlsx-MB_10-gene_sign-p-value

Genes (20): ABL1, ACTL6A, ADAM22, AEBP1, CCND2, CCT2, CD24, DHRS2, DNAH2, ENAH, FOXM1, IL27RA, ITGB1, MKI67, NEK2, NRXN2, RAC3, SHANK1, SYNCRIP, UMPS
Column: 41598_2026_37588_MOESM2_ESM.xlsx-GBM_10-gene_sign-p-value

Genes (8): AIF1, CD163, ITGA4, P2RY12, PTPRC, SIGLEC10, TMEM119, TREM2
Column: 41598_2026_37588_MOESM2_ESM.xlsx-MB_MG_BMDM-Spearman_r; 41598_2026_37588_MOESM2_ESM.xlsx-MB_MG_BMDM-p-value; 41598_2026_37588_MOESM2_ESM.xlsx-GBM_MG_BMDM-Spearman_r; 41598_2026_37588_MOESM2_ESM.xlsx-GBM_MG_BMDM-p-value

Genes (24): AIF1, APOL3, CCL13, CCL18, CCL19, CCL5, CCR7, CD180, CD209, CD38, CD4, CD40, CLEC10A, CLEC4A, CXCL10, CXCL9, EBI3, IDO1, LAMP3, MS4A6A, NPL, SLC15A3, TNFAIP6, TREM2
Column: 41598_2026_37588_MOESM2_ESM.xlsx-MB_TAM_sign-M1-profile; 41598_2026_37588_MOESM2_ESM.xlsx-MB_TAM_sign-M1-profile_1

Genes (23): AIF1, APOL3, CCL13, CCL18, CCL19, CCL5, CCR7, CD180, CD209, CD38, CD4, CD40, CLEC10A, CLEC4A, CXCL10, CXCL9, EBI3, LAMP3, MS4A6A, NPL, SLC15A3, TNFAIP6, TREM2
Column: 41598_2026_37588_MOESM2_ESM.xlsx-GBM_TAM_sign-M1-profile; 41598_2026_37588_MOESM2_ESM.xlsx-GBM_TAM_sign-M1-profile_1

Paper: PMC12852714
